Paper: PMC7852317
Source: Rummagene, which extracts columns of genes from supplementary tables. Genes are given as human symbols even where the study used another organism, and not in the table's order.

Column: main.nxml--Collagen_chain
Caption: a total of 18 different collagen chains from the lung fibroblast ECM (Fig. 3). **Table 2**  Mass spectrometry-based identification of site-specific hydroxylation and glycosylation of different collagens identified in the ECM of human lung fibroblastCOL1A1COL1A2COL2A1COL3A1COL4A1COL4A2COL5A1COL5A2COL5A3COL6A1COL6A2COL6A3COL12A1COL16A1COL18A1
Genes (15): COL6A1, COL1A2, COL4A2, COL6A3, COL6A2, COL16A1, COL1A1, COL5A2, COL2A1, COL5A3, COL5A1, COL12A1, COL18A1, COL3A1, COL4A1

Column: mmc2.xlsx-Tabelle1-Name
Caption: clinical lung fibrosis well (DCN expression not significantly altered, VCAN expression significantly increased, see **Suppl. Table S3**)  Supplementary Table S3Table of quantified ECM proteins with respective average ratios withTGFb/noTGFb and significance values, in comparison to ratios and significance values Bleo/PBS and ILD/control extracted from Schiller et al. 2015 and 2017.Ratios >1 are given in blue, ratios <1 are given in yellow. Significance values <0.05 are given in red. ILD/control ratios obtained after imputation of missing values are marked by +. Proteins that could not be quantified in the respective data set are marked with ND
Genes (115): FBLN5, MFGE8, LAMB2, POSTN, HSPG2, SEMA3C, LTBP1, SERPINB2, IGFBP3, GDF15, GPC6, SERPINE1, COL8A1, VCAN, ANXA11, MXRA5, LAMB1, PZP, SEMA7A, ANXA5, LGALS1, CCN2, SPARC, TNC, CTSB, DCN, CTSD, P4HA1, SRPX, NID2, FBN1, COL4A1, ELN, COL4A2, EMILIN1, HCFC1, COL6A1, SULF1, COL1A1, IGFBP7, BGN, LMAN1, CSPG4, GREM1, THSD4, PLOD1, EDIL3, COL15A1, SERPINH1, TINAGL1, CTSC, COL7A1, BMP1, LOXL2, LAMA4, IGFBP5, FBLN2, TGM2, LOXL4, CTSK, ITIH2, MMP2, LAMA5, LTBP2, ANXA7, VTN, FN1, ADAMTS1, HGF, PLOD2, COL5A2, SERPINB6, COL16A1, COL2A1, COL12A1, ANXA6, LOX, COL6A3, LGALS3, F2, COL5A3, ANXA1, SERPINC1, CCN1, HTRA1, CD109, GPC4, ANXA4, FGL2, TGFBI, CTSA, COL5A1, ANXA2, THBS1, PXDN, S100A11, FBLN1, P4HA2, LAMC1, COL1A2, TNXB, TIMP3, FGF2, COL3A1, AGRN, COL18A1, PLOD3, COL6A2, GPC1, MMP14, ANGPTL4, PLAT, SERPINE2, WNT5A, SFRP1
